Paper: PMC3163514
Source: Rummagene, which extracts columns of genes from supplementary tables. Genes are given as human symbols even where the study used another organism, and not in the table's order.

Column: 1471-2350-12-102.nxml--Unnamed_0
Caption: VT patients and 1228 healthy subjects (in silico association) [19]. As indicated in Table **6**  In Silico Association With Venous Thrombosis of the Identified vWF- and FVIII Associated SNPsvWF associated SNPsVPS8EPB41L4AKRT18P2412q21.33CDH2SAFB2FVIII associated SNPsVAV2ACCN1
Genes (6): SAFB2, EPB41L4A, VPS8, CDH2, ASIC2, VAV2
